Paper: PMC4187326
Gene lists read by software from the paper's tables and supplementary files (Rummagene). Names were converted to human gene symbols, whatever the organism studied; row order is not kept.

Column: 13058_2014_415_MOESM2_ESM.xlsx-Sheet1-TCGA_Designation
Caption: all cancers were analyzed by all techniques. For the current metabolomic study, we chose **2**  Additional file 2: Table S2.: Metabolite levels (normalized and imputed) of the breast samples with genetic driver alterations indicated. (XLSX 144 KB)
Genes (13): CDH1 PIK3R1 TP53 FGFR1 PIK3CA PTEN CTSS MAP2K4 ERBB2 MYC MAP3K1 FANCA CCND1
